Paper: PMC4777777
Source: Rummagene, which extracts columns of genes from supplementary tables. Genes are given as human symbols even where the study used another organism, and not in the table's order.

Column: leu2015299x3.xls-223287_s_at-Gene_symbol
Caption: Click here for additional data file
Genes (81): KIR3DL1, CD8A, HSPA1L, KLRD1, NFYC, IFNA6, CIITA, KIR2DL1, PSME2, HSP90AA1, IFNA17, IFNA13, KIR2DS4, IFNA4, CD8B, IFNA16, CD4, HSP90AB1, IFNA7, HLA-DMA, HLA-DPA1, HLA-DQB1, HSPA8, HLA-F, IFNA21, NFYA, RFXAP, IFNA10, HSPA6, TAP2, HSPA5, KIR3DL2, HLA-DMB, KIR2DS1, HLA-C, HSPA2, B2M, KLRC4, HSPA4, HLA-DOB, PSME1, IFNA5, CANX, PDIA3, KIR3DL3, IFNA1, HSPA1A, KIR2DS5, HLA-E, HLA-DPB1, RFXANK, KLRC3, CD74, HLA-DQA1, CTSB, LTA, HLA-DRB4, KIR2DL3, HLA-DRB1, TAPBP, HSPA1B, CTSS, HLA-B, PSME3, IFI30, CREB1, HLA-DOA, NFYB, RFX5, HLA-A, IFNA2, KIR2DL5A, IFNA8, HLA-DRA, HLA-G, LGMN, KIR2DS3, IFNA14, KIR2DL2, TAP1, CALR

Column: leu2015299x3.xls-224838_at-Gene_symbol; leu2015299x3.xls-223936_s_at-Gene_symbol; leu2015299x3.xls-223937_at-Gene_symbol
Caption: Click here for additional data file
Genes (75): PDIA3, KIR2DL5A, HLA-DRB4, IFNA1, CD8B, KIR2DS4, TAPBP, CTSS, HLA-DOB, IFI30, IFNA6, HLA-E, KIR3DL1, IFNA4, KIR3DL3, HSPA5, NFYB, IFNA7, NFYC, HLA-DMA, KIR2DL1, RFX5, CIITA, TAP1, KIR2DS1, IFNA16, KIR2DL2, TAP2, HLA-B, HLA-DOA, IFNA13, PSME2, CALR, HSP90AA1, KLRC3, HLA-F, HLA-DQB2, CREB1, HLA-G, CD8A, KIR2DS2, RFXAP, KIR3DL2, B2M, IFNA10, HLA-DMB, HSP90AB1, CD74, HLA-A, LTA, IFNA5, LGMN, CANX, RFXANK, KLRC4, NFYA, KIR2DS5, IFNA2, KIR2DL3, KLRD1, HLA-DRB1, IFNA17, HLA-DRA, HLA-C, CTSB, CD4, KIR2DS3, IFNA8, HLA-DPA1, HLA-DQB1, HLA-DPB1, HLA-DQA1, IFNA14, IFNA21, PSME1
